Paper: PMC4623498
Gene lists read by software from the paper's tables and supplementary files (Rummagene). Names were converted to human gene symbols, whatever the organism studied; row order is not kept.

Column: kcbt-16-08-1056406.nxml--Gene_name
Caption: primer/probe sets (Life Technologies). The primer/probe sets used in this study are provided in **Table 1**  Taqman gene expression assays used for quantitative real-time PCR of the studied genesCD11bCD45CD68Iba-1IL-10Mannose ReceptorVEGF-AGluA2EAAT1EAAT2GSxCT
Genes (12): GRIA2, IL10, SLC1A2, PTPRC, CD68, ITGAM, AIF1, VEGFA, SLC1A3, SLC7A11, GLUL, MRC1

Column: kcbt-16-08-1056406.nxml--Protein_name
Genes (7): SLC7A11, CD68, PTPRC, GRIA2, IL10, SLC1A3, SLC1A2
